Source: Rummagene, which extracts columns of genes from supplementary tables. Genes are given as human symbols even where the study used another organism, and not in the table's order.

Genes (12): COL1A1, CPT2, DNMT1, GAPDH, MMP2, MMP9, MT-ATP8, MT-ND3, RUNX2, SIRT1, SOD2, TFAM
Column: mmc1.docx-0-Gene

Paper: PMC12013848
